Gene lists read by software from the paper's tables and supplementary files (Rummagene). Names were converted to human gene symbols, whatever the organism studied; row order is not kept.

Genes (6): STAT3 PLCG2 SLC39A7 NFKB2 SPI1 PRKCD
Column: EJI-55-e202451433-s001.docx-3-Ref_gene

Genes (11): NFKB2 SLC39A7 TNFRSF13B PRKDC STAT3 PIK3R1 RFXANK PLCG2 SPI1 NFKB1 PRKCD
Column: EJI-55-e202451433-s001.docx-4-Mutated_Gene

Paper: PMC11905875
